Paper: PMC7290011
Source: Rummagene, which extracts columns of genes from supplementary tables. Genes are given as human symbols even where the study used another organism, and not in the table's order.

Column: Table_1.docx-0-Antigen
Caption: Click here for additional data file
Genes (9): ICAM1 TJP1 GAPDH IL6 AQP4 VEGFA HIF1A GFAP BDNF
